Paper: PMC13749582
Source: Rummagene, which extracts columns of genes from supplementary tables. Genes are given as human symbols even where the study used another organism, and not in the table's order.

Column: MVE-40-759-s001.docx-4-Colony_Generation
Genes (6): BAG6, C6orf47, CLIC1, GPANK1, MSH5, PRB3
